Paper: PMC2917504
Gene lists read by software from the paper's tables and supplementary files (Rummagene). Names were converted to human gene symbols, whatever the organism studied; row order is not kept.

Column: v1.xml-Table_1-Protein
Genes (7): RPL21, RPL22, RPL24, RPL26, RPS15, RPS16, RPS25
